Paper: PMC5325377
Gene lists read by software from the paper's tables and supplementary files (Rummagene). Names were converted to human gene symbols, whatever the organism studied; row order is not kept.

Column: oncotarget-07-63456-s004.xls-HG3-Unnamed_4
Caption: (WES) of the single-cell cloned cell lines to identify clone-specific mutations as shown in **Supplementary Table S3**
Genes (53): A1CF, ABCG8, ADCY2, ALMS1, ANO3, ARID3C, BTBD8, CHD5, COL4A5, CYP4X1, DCAF13, DDX11, DIXDC1, DNAI1, DOCK9, DUOX2, GP2, H3C2, HMCES, KDM6A, KLRC2, KMT2D, MAPK10, MT-CYB, MYO7B, NAGLU, NEFM, NOAZFP, NRK, NUP155, OR1L6, PACS1, PAM, PARP4, PCDHA5, PCMTD1, PDGFD, PPIC, PRSS3, PRSS58, PTPRK, RARA, SERPINH1, SLC36A2, SLC7A8, SRSF12, TRIM27, TRIM50, TRIML2, U2AF2, VSTM2A, ZP4, ZSCAN5C

Column: oncotarget-07-63456-s004.xls-SUDHL5-SYMBOL
Caption: (WES) of the single-cell cloned cell lines to identify clone-specific mutations as shown in **Supplementary Table S3**
Genes (85): ADAM21, ADGRG2, AJUBA, ANXA4, ATXN2L, BMP7, BTG2, CACNA1C, CALB2, CCDC166, CD36, CDV3, CSGALNACT1, DENND4A, DOCK6, DRD1, ETNK2, FAM151A, FBN2, FLNA, FNDC1, FOXO1, FRG2C, GAB1, GRIK2, GRM4, H1-2, H1-3, H1-4, H2AC20, H2AC21, H2AC8, H2BC11, H2BC12, H2BC13, H2BC18, H2BC5, H3C12, H4C16, HACD3, HS3ST1, HYDIN, ITPKB, KIF1A, KLHL42, LANCL1, LRRC37B, MACF1, MAPKBP1, MCHR2, METTL2B, MLIP, MOSPD1, MPP1, MTCL1, MYH3, NBN, NBPF10, NEB, NLRP3, OR4S1, ORC5, POLN, PPIAL4E, PRDM9, RFX6, RHPN1, RPL10A, SDCBP2, SIL1, SLC2A1, SLFN5, SOCS1, SORBS2, TDRD5, TP73, TRIL, TRIO, TRMT61B, VCAM1, WDFY3, WEE1, ZBTB47, ZCCHC10, ZNF721

Column: oncotarget-07-63456-s004.xls-TMD8-SYMBOL
Caption: (WES) of the single-cell cloned cell lines to identify clone-specific mutations as shown in **Supplementary Table S3**
Genes (23): ACVR2B, ANKRD36, ARMC3, BCL11A, CD177, CDC42BPA, COBL, DTX2, EHD1, GLCCI1, HLA-DQB2, IGSF10, KRT24, MBTPS1, MUC16, MYH13, PARP4, SFMBT1, SGK2, SLC4A1, SPMIP5, TPSB2, TRIM50

Column: oncotarget-07-63456-s004.xls-U2932-SYMBOL
Caption: (WES) of the single-cell cloned cell lines to identify clone-specific mutations as shown in **Supplementary Table S3**
Genes (142): A2ML1, ABCA8, ADAMTS14, ADAMTS18, ADRB2, AMOTL1, ANGPT1, ANO3, ANO5, AP1S3, ARMCX4, ASPH, AXL, BMP7, BMPR2, BRWD3, CACNA2D3, CASC3, CD177, CD74, COL4A5, COL9A1, CPLANE1, CTNNA3, DDX11, DLGAP2, DMXL2, DNAH7, DNAH9, EREG, FAT1, FBXL7, FGF1, FGF18, FLNB, FRG1, GARIN5B, GCNT4, GNAS, GPAM, GSTP1, HOMER2, HPS1, HR, HS6ST1, ITGA11, KCNH7, KCNN2, KDM4D, KRT1, KRT33A, KYNU, LARP4, LMTK3, MAGI1, MAP2K4, MBD5, MELK, METTL25B, MEX3A, MICAL2, MKI67, MORC4, MORN4, MTR, MUC5B, MYO6, MYRF, NAPB, NEB, NPHP1, NR3C1, OCA2, OR2A42, OR5D18, OR9G1, PASK, PCDH15, PHLDB3, PLEKHG3, PLEKHG4B, PLPP2, PMS2, POFUT3, POFUT4, POTEI, PRDM6, PRUNE2, PTPN13, RAPGEF4, RBM44, RGL3, RIMS1, RIMS4, RNF128, RSPO1, RTL9, SART3, SCN3A, SETD2, SGMS1, SIGLEC12, SIRPA, SLC12A7, SLC33A1, SLC7A13, SLC8A3, SLITRK5, SLX4, SPHKAP, SPTAN1, SSTR1, SSX1, ST6GAL2, TACC2, TARS1, TASOR, TBATA, TCHH, TGS1, TNFRSF10D, TNN, TSHZ2, TTC6, UGT2A3, UNC80, USP3, USP47, USP6, UTP23, VIRMA, VPS29, VWA3A, VWA5B1, WRN, ZBTB33, ZFHX4, ZNF224, ZNF260, ZNF441, ZNF556, ZNF566
